Paper: PMC11461794
Source: Rummagene, which extracts columns of genes from supplementary tables. Genes are given as human symbols even where the study used another organism, and not in the table's order.

Column: 41598_2024_73587_MOESM1_ESM.docx-0-Gene_Genome_Data_Viewer_NCBI
Genes (8): ADGRA3 AREL1 ELAVL2 EXPH5 LMO7 PXDNL THSD7A TIAM2
